Paper: PMC9054831
Source: Rummagene, which extracts columns of genes from supplementary tables. Genes are given as human symbols even where the study used another organism, and not in the table's order.

Column: 42003_2022_3346_MOESM6_ESM.txt--genes
Caption: of cells classified as “ventricular” (65.3%), and therefore a minority but sizeable fraction of 3**4**  supplementary data4
Genes (112): A2M, ACTA1, ACTA2, ACTB, ACTC1, ACTG1, AKAP12, ANKRD1, ANXA1, ANXA2, APLNR, APOE, B2M, BASP1, BST2, C7, CAV1, CD93, CHST1, CLDN5, COL1A1, COL1A2, COL3A1, COL5A2, COTL1, CRHBP, CRYAB, CSRP3, CXCR4, DLK1, EGR1, EMILIN1, ENO1, FABP3, FHL2, FN1, FOS, GBP4, GJA4, GPC3, HAPLN1, HLA-B, HLA-C, HMGA1, HSPB7, ID1, IER2, IGFBP2, IGFBP3, IGFBP5, IGFBP7, IL32, JUN, JUNB, KLF6, KRT18, KRT8, LAPTM4B, LGALS1, MCAM, MDK, MFAP4, MGP, MT-CO2, MT-ND3, MT-ND4, MYH6, MYH7, MYL3, MYL7, MYL9, NFIB, NPPA, NREP, NRP2, PECAM1, PFKP, PFN1, PGK1, PKM, PLN, POSTN, PPP1R12B, PRDX1, PRND, PRSS23, PTN, RAMP2, RBP1, RDX, RHOBTB3, RPL10, RPL23A, RPS29, RPS3, S100A11, SFRP1, SPARC, TAGLN, TCF4, TECRL, TFPI2, TIMP1, TMSB4X, TNNC1, TPM2, TPT1, TRH, TUBA1B, UNC5B, VCAN, VIM

Column: 42003_2022_3346_MOESM3_ESM.txt--genes
Caption: Using this approach, we profiled organoid and monolayer differentiated cells (WTC and SCVI**1**)  supplementary data1
Genes (200): A2M, ACTN2, AGT, AHSG, ALB, ALDOB, AMBP, AP1S2, APCDD1, APOA2, APOB, APOC1, APOH, ARL4A, ARL4C, ASPM, BAMBI, BASP1, BBLN, BGN, BIRC5, BST2, C14orf132, C7, CACNA1A, CADM1, CALM2, CALU, CCDC85B, CCL2, CCNB1, CCNB2, CCND1, CD24, CDC20, CDH5, CDH6, CDK1, CDKN1C, CENPF, CKS2, CLDN4, COL1A1, COL1A2, COL2A1, COL3A1, COL6A1, COL6A3, CRABP1, CRABP2, CRMP1, CSRP3, DAAM1, DAPL1, DCT, DUSP1, ECSCR, EFEMP2, EGFL7, EMCN, EMILIN1, EMP3, ESAM, FABP1, FGFBP3, FHL2, FLT1, GDF7, GNG11, H2AX, HMGB2, HMGB3, HMGN2, HMX1, HOXB9, HPN, HSPB3, HSPB7, ID4, ISL1, ISYNA1, ITIH1, ITM2C, JUN, KDR, KPNA2, KRT18, LDB2, LDB3, LGALS1, LMO2, LMO4, LY6E, LY6H, MAFB, MAP1B, MAP2, MAP6, MDK, MEF2C, MEST, MFAP4, MGP, MGST1, MKI67, MMP2, MOXD1, MSX1, MYBPC3, MYH6, MYH7, MYL3, MYOM1, NACA, NEUROD1, NFIB, NKX2-5, NLRP1, NOVA1, NPM1, NPR3, NUSAP1, PABPC1, PAX6, PCBP4, PCOLCE, PECAM1, PLN, PLP1, PLTP, PLVAP, PLXND1, PMEL, POSTN, POU4F1, PPP1R17, PRCP, PTTG1, PTX3, RAMP2, RBP1, RHOBTB3, RPL13A, RPL19, RPL21, RPL23, RPL5, RPL6, RPL7, RPL7A, RPLP1, RPS25, RPS3, RPS3A, RSPO3, RYR2, S100A11, S100A6, SCD, SELENOP, SFRP1, SFRP2, SFRP5, SIX1, SIX3, SLC2A1, SLC2A3, SLC8A1, SMPX, SNCG, SOST, SOX18, SOX4, SPARC, SPINK1, SRGAP3, STAT1, SYT4, TAGLN3, TCF4, TERF2IP, TIMP1, TMEM176A, TMEM176B, TMOD1, TOP2A, TPBG, TPX2, TRDN, TTN, TTYH1, TUBA1A, TUBA1B, TUBB2B, UBE2C, WFIKKN1, WLS, WWTR1, ZFHX4, ZNHIT3

Column: 42003_2022_3346_MOESM7_ESM.txt--genes
Caption: supplementary data5
Genes (178): ACOT13, ACTA2, ACTN1, ADAMTS8, AKR1B1, ALDOC, ANXA2, APP, ARHGAP42, ASAH1, ATP2A2, ATP2B1, ATP5F1B, ATP5F1D, ATP5MC1, ATP5MC3, ATP5ME, ATP5MG, ATP5MJ, ATP5PD, ATP5PF, BASP1, BGN, BMP4, BTG1, C12orf75, CACNA1D, CALD1, CCDC141, CD63, CDH2, CHCHD10, CKM, CMYA5, CNN1, CNN3, COL18A1, COL1A1, COL1A2, COL3A1, COL4A1, COX4I1, COX5A, COX5B, COX6A2, COX6B1, COX6C, COX7A2, COX7B, COX8A, COXFA4, CRABP2, CSRP2, CSRP3, CXCL12, CYCS, DCN, DLK1, EIF3K, FABP3, FHL2, FHOD3, FXYD1, G0S2, GDF10, GNG11, GOT1, GPR37, GSTO1, GUCY1A1, HAND2, HRC, HSPB1, HTRA1, ID3, IGFBP3, IRX4, ISL1, ITM2C, KRT18, KRT8, LAPTM4B, LDHA, LDHB, LGALS3, LIMCH1, LMNA, LPGAT1, LRRC10, LSAMP, LTBP1, LUM, MAGED2, MDH1, MGP, MGST3, MMP15, MT-ND4, MTCH1, MTUS2, MYH11, MYH6, MYH7, MYH7B, MYL3, MYL4, NAV1, NDUFA1, NDUFA11, NDUFA6, NDUFB5, NDUFV2, NES, NKX2-5, NME4, NPPA, NREP, NRP1, PAM, PARP1, PDGFRA, PDHA1, PEG10, PFKM, PKIA, PKIG, PLN, PMP22, PNRC1, PPP1R1A, PRDX1, PRDX2, PRSS35, RAB3IP, RBM38, RBP1, RHOQ, RPS20, RPS23, RPS27, SCP2, SERPINI1, SFRP1, SHD, SLC25A4, SLC25A5, SLC8A1, SRP14, SYNE2, TAC1, TAGLN, TECRL, TGFB2, TGM2, THSD7A, TIMP1, TIMP3, TMEM141, TMSB10, TMX4, TNNC1, TNNI3, TNNT2, TPM1, TSC22D1, TSTD1, TTN, TUBB6, TXNIP, UQCR10, UQCR11, UQCRB, UQCRH, VCAM1, VCAN, VWDE, ZC2HC1A, ZNF608

Column: 42003_2022_3346_MOESM11_ESM.txt--genes
Caption: the above procedures. Hyper parameters used are: 300 trees and 100 important (Supplementary Data **9**)  supplementary data9
Genes (1469): A2M, AAK1, AAMDC, ABCF1, ABHD12, ABLIM1, ABRA, ABRACL, ACAA1, ACOT13, ACTB, ACTC1, ACTG1, ACTN1, ACTN2, ACTR10, ACTR2, ACYP1, ADAMTS19, ADAMTS8, ADAMTS9, ADD3, ADGRF5, ADI1, ADSL, AEBP1, AFAP1L1, AFDN, AFF4, AFG3L2, AHI1, AHNAK, AIF1, AIF1L, AK4, AKAP12, AKAP13, AKR1A1, AKR1B1, AKR7A2, ALDH1A2, ALDH2, ALDOA, ALDOC, AMD1, ANAPC13, ANAPC16, ANGPT1, ANK3, ANKRD1, ANKRD12, ANP32E, ANTXR1, ANXA1, ANXA2, ANXA3, ANXA5, ANXA6, AP1S2, AP2S1, APCDD1, APLP2, APOBEC2, APOBEC3C, APOE, APRT, AQP1, ARF1, ARGLU1, ARHGAP1, ARHGAP29, ARHGAP5, ARHGDIB, ARID4A, ARL4A, ARL6IP1, ARL6IP5, ARLN, ARPC1B, ARPC2, ARPC3, ARPC5, ARPC5L, ASAH1, ASAP1, ASB2, ASNSD1, ASPH, ASPN, ATF3, ATF4, ATP1B1, ATP1B2, ATP1B3, ATP2A2, ATP2B1, ATP2B4, ATP5F1A, ATP5F1B, ATP5F1C, ATP5IF1, ATP5MC1, ATP5MC3, ATP5ME, ATP5MF, ATP5MG, ATP5MJ, ATP5MK, ATP5PD, ATP5PF, ATP5PO, ATP6V0B, ATP6V0E2, ATRX, B2M, B4GALT1, BAD, BAMBI, BANF1, BAZ1A, BAZ2B, BBLN, BBS9, BCAS2, BEX1, BEX3, BGN, BIRC5, BLOC1S6, BMP5, BMP7, BMPR2, BNIP3, BRWD1, BSG, BST2, BTF3, BTG1, BTG2, BTG3, BUB3, BZW2, C12orf57, C19orf53, C1QA, C1R, C1orf105, C1orf54, C7, CADM1, CALCRL, CALD1, CALM1, CALM2, CALM3, CALR, CALU, CAMTA1, CANX, CAP2, CAPZA2, CARHSP1, CAST, CAV1, CAV2, CAVIN1, CAVIN2, CAVIN3, CCDC167, CCDC28B, CCDC34, CCDC80, CCDC85B, CCDC88A, CCL3, CCL4, CCL5, CCN1, CCN2, CCNB1, CCND1, CCND2, CCNL1, CCS, CD14, CD24, CD320, CD34, CD36, CD44, CD47, CD63, CD74, CD81, CD9, CD93, CDC26, CDC42, CDC42SE1, CDH11, CDH2, CDH5, CDK2AP2, CDK6, CDKN1B, CDKN1C, CDO1, CEBPB, CEBPD, CELF2, CENPF, CEP290, CEP350, CETN2, CFH, CFL1, CFL2, CFLAR, CGNL1, CHCHD10, CHCHD2, CHD2, CHD7, CHMP1B, CIAO2A, CIB2, CIRBP, CISD1, CITED2, CKAP5, CKB, CKM, CKMT2, CKS1B, CKS2, CLEC11A, CLEC14A, CLEC3B, CLIC1, CLIC4, CLK1, CLTA, CLTB, CLU, CMC1, CMC2, CMTM3, CMTM6, CMYA5, CNN1, CNN3, CNOT11, CNPY2, COL12A1, COL14A1, COL15A1, COL18A1, COL1A1, COL1A2, COL21A1, COL2A1, COL3A1, COL4A1, COL4A2, COL4A5, COL5A1, COL5A2, COL6A1, COL6A2, COL6A3, COL6A6, COLEC11, COMMD4, COMTD1, COPE, COPS3, CORIN, COTL1, COX14, COX17, COX4I1, COX5A, COX5B, COX6A1, COX6A2, COX6B1, COX6C, COX7A1, COX7B, COX7C, COX8A, COXFA4, CPE, CPNE5, CPVL, CRABP2, CREG1, CREM, CRIP1, CRIP2, CRTAP, CRYAB, CSRP1, CSRP2, CSRP3, CST3, CSTB, CTBP2, CTHRC1, CTNNAL1, CTNNBL1, CTSB, CTSC, CTSD, CTSK, CTSL, CUX1, CXADR, CXCL12, CXCL2, CXCL8, CXCR4, CYB5A, CYB5R3, CYBA, CYC1, CYCS, CYSTM1, DAAM1, DAB2, DAD1, DAP, DAZAP2, DBI, DCBLD2, DCN, DCXR, DDAH2, DDIT3, DDIT4, DDX17, DDX5, DDX6, DEK, DES, DESI1, DGCR6L, DHFR, DKK3, DLC1, DLK1, DMKN, DNAJA1, DNAJB1, DNAJB4, DNAJC1, DNAJC15, DNMT1, DNPH1, DPCD, DPH3, DPP7, DPY30, DPYSL3, DSC2, DSG2, DSP, DST, DSTN, DTYMK, DUSP1, DUSP2, DUSP5, DUSP6, DUT, DYNC1LI1, DYNC2I1, DYNLL1, DYNLT1, DYNLT2B, EBNA1BP2, EBP, ECE1, ECH1, ECI1, ECSCR, EDIL3, EDNRA, EDNRB, EEF1A1, EEF1A2, EEF1B2, EFEMP1, EFEMP2, EFNA1, EFNA5, EFNB2, EGFL7, EGLN1, EGR1, EIF1, EIF1B, EIF4A3, EIF4E2, EIF4EBP1, EIF5A, ELF1, ELN, ELOVL5, EMC3, EMC8, EMCN, EMILIN2, EML4, EMP2, EMP3, ENG, ENO1, ENO3, ENTREP1, EPHA4, EPM2AIP1, EPN2, ESAM, ESF1, ETFB, ETS2, ETV1, EVL, EZR, F2R, FABP3, FABP5, FADS1, FAM162A, FAM229B, FAM32A, FAT1, FBL, FBLN1, FBLN2, FBLN5, FBN1, FBN2, FBXO32, FCER1G, FCGRT, FERMT2, FEZ1, FGF12, FGF13, FGFR1, FHL1, FHL2, FILIP1, FIS1, FITM1, FKBP1A, FLNA, FLNC, FLRT2, FLT1, FN1, FNBP1L, FOS, FOSB, FOXC1, FOXK1, FOXP1, FSCN1, FSTL1, FTH1, FTL, FXN, FXYD1, FXYD5, FXYD6, G0S2, GABARAPL2, GADD45A, GADD45B, GAMT, GAPDH, GAS6, GATA4, GATM, GCA, GCC2, GCHFR, GDI1, GEM, GGCT, GJA1, GJA4, GJA5, GLO1, GLRX, GLTP, GLUL, GMDS, GMFG, GMNN, GNAI2, GNG11, GNG12, GNG2, GNG5, GOLGA2, GOT1, GPC3, GPC6, GPI, GPR183, GPX1, GPX3, GRB2, GRN, GSN, GSTA4, GSTM3, GSTO1, GSTP1, GTF2H5, GUK1, GYG1, GYPC, H1-0, H1-10, H1-2, H2AJ, H2AX, H2AZ1, H3-3B, H4C3, HACD1, HACD3, HAND1, HAND2, HAPLN1, HBA1, HBA2, HBB, HBEGF, HBG1, HBG2, HBZ, HCFC1R1, HDDC2, HELLS, HERPUD1, HES1, HEXIM1, HEY2, HIF3A, HIGD1A, HIGD2A, HK1, HMGA1, HMGB1, HMGB2, HMGB3, HMGCS1, HMGN1, HMGN2, HMGN3, HMOX2, HNRNPA1, HNRNPA2B1, HNRNPAB, HNRNPC, HNRNPD, HNRNPDL, HOPX, HP1BP3, HRC, HSBP1, HSF1, HSP90AA1, HSP90AB1, HSP90B1, HSPA1A, HSPA1B, HSPA5, HSPA8, HSPB1, HSPB2, HSPB3, HSPB7, HSPB8, HSPD1, HSPE1, HSPH1, HTRA1, HYAL2, ID1, ID2, ID3, ID4, IDH2, IDH3A, IDI1, IER2, IER3, IFI16, IFI27L2, IFITM1, IFITM2, IFITM3, IFRD1, IFT22, IFT25, IGF1, IGFBP2, IGFBP3, IGFBP4, IGFBP5, IGFBP6, IGFBP7, IL1B, IL32, IL33, IL6ST, INSIG1, INTS6, IRF2BP2, IRF2BPL, IRX3, ISCA2, ISG15, ISLR, ISYNA1, ITGA5, ITGA8, ITGAV, ITGB1, ITGB1BP2, ITM2A, ITM2B, ITSN1, IVNS1ABP, JAK1, JMJD1C, JUN, JUNB, JUND, KANK1, KANK2, KAT6B, KCNA5, KCTD12, KDELR2, KDR, KIDINS220, KIF1B, KIF21A, KIF22, KIF2A, KLF2, KLF4, KLF6, KLHDC3, KLHDC8B, KLHL24, KMT2A, KNOP1, KPNA2, KPNA4, KRT18, KRT19, KRT8, KTN1, LAGE3, LAMA2, LAMA4, LAMB1, LAMB2, LAMC1, LAPTM4A, LAPTM4B, LAPTM5, LBH, LBR, LDAF1, LDB2, LDB3, LDHA, LDHB, LEPR, LEPROT, LEPROTL1, LGALS1, LGALS3, LGALS3BP, LGMN, LIFR, LIMA1, LIMCH1, LIMD2, LITAF, LLPH, LMCD1, LMNA, LMO4, LMO7, LPAR6, LPGAT1, LPL, LPP, LRMDA, LRP1, LRRC17, LRRC49, LRRFIP1, LRRFIP2, LSM10, LSM3, LSM4, LTAP1, LTBP1, LTBP4, LUM, LY6E, LYZ, MACF1, MAD2L1, MAD2L2, MAGED1, MAGED2, MAGEH1, MAGI1, MANF, MAP1B, MAP4, MAP4K4, MAP9, MAPRE1, MARCKS, MARCKSL1, MASP1, MATN2, MAVS, MB, MBTPS1, MCL1, MCM3, MCM7, MDH1, MDH2, MDK, MEF2A, MEF2C, MEIS2, MEST, METTL9, MFAP2, MFAP4, MFGE8, MGP, MGST1, MGST2, MGST3, MIA3, MICOS10, MIS18BP1, MKNK2, MLF1, MLLT11, MMP15, MMP2, MORN2, MPC1, MPC2, MPPED2, MRC2, MRFAP1, MRPL10, MRPL14, MRPS12, MRPS16, MRPS6, MRPS7, MSMO1, MT2A, MT3, MTFR1L, MTHFR, MTUS1, MTUS2, MXI1, MXRA5, MXRA7, MYBPC3, MYCBP2, MYDGF, MYH10, MYH6, MYH7, MYH9, MYL12A, MYL12B, MYL2, MYL3, MYL4, MYL6, MYL7, MYL9, MYO6, MYOM1, MYOZ2, MYZAP, MZT1, MZT2A, MZT2B, NAA38, NACA, NAMPT, NAP1L1, NARS1, NASP, NAV1, NAXE, NCAM1, NCOA4, NDUFA1, NDUFA10, NDUFA11, NDUFA12, NDUFA13, NDUFA2, NDUFA3, NDUFA5, NDUFA7, NDUFA9, NDUFAB1, NDUFB1, NDUFB11, NDUFB2, NDUFB6, NDUFB7, NDUFB9, NDUFC1, NDUFS6, NDUFS7, NDUFV1, NDUFV3, NEBL, NENF, NES, NEXN, NFE2L2, NFIA, NFIB, NFKBIA, NFKBIZ, NHERF2, NHLRC3, NHP2, NIBAN1, NICOL1, NKX2-5, NME1, NME3, NME4, NNAT, NOAZFP, NOSIP, NPC2, NPDC1, NPM1, NPPA, NPPB, NPR1, NPR3, NQO2, NR2F1, NR2F2, NR4A1, NR4A2, NREP, NRP1, NRP2, NSG1, NSL1, NTRK2, NUCB1, NUCB2, NUDC, NUPR1, NUSAP1, NUTF2, OAZ1, OBSCN, OBSL1, OCIAD2, ODC1, OGN, OLFML3, OPTN, ORC4, OSBPL1A, OST4, OTUB1, OXCT1, P4HB, PA2G4, PABPC1, PACSIN3, PAFAH1B3, PAIP2, PAIP2B, PALLD, PAM, PARM1, PARP1, PBX1, PCDH7, PCNA, PCOLCE, PDAP1, PDE4DIP, PDGFRA, PDHA1, PDIA3, PDK1, PDLIM1, PDLIM2, PDLIM3, PDLIM5, PDLIM7, PEA15, PECAM1, PEG10, PERP, PFDN5, PFKM, PFKP, PFN1, PFN2, PGAM1, PGAM2, PGK1, PGM1, PHACTR2, PHC2, PHLDA1, PHLDB2, PIAS2, PIH1D1, PITPNB, PKDCC, PKIA, PKIG, PKM, PKP2, PLA2G12A, PLAAT3, PLAC9, PLAUR, PLD3, PLEKHA1, PLEKHA5, PLEKHA7, PLEKHJ1, PLEKHO1, PLIN2, PLK2, PLN, PLS3, PLTP, PLVAP, PLXND1, PMP22, PNKD, PNMA1, PNPLA4, PNRC1, PODXL, POLE4, POLR1D, POLR2F, POLR2L, PON2, POPDC2, POSTN, PPA1, PPCS, PPFIBP1, PPIA, PPIC, PPIF, PPP1CB, PPP1R12A, PPP1R12B, PPP1R14A, PPP1R14C, PPP1R15A, PPP1R16A, PPP1R1A, PPP2R5C, PRCP, PRDX1, PRDX2, PRDX4, PRDX5, PRDX6, PRKAG2, PRKAR1A, PRNP, PROCR, PRR13, PRSS23, PRSS35, PSAP, PSD3, PSENEN, PSIP1, PSMA7, PSMC1, PSME1, PSMF1, PTGDS, PTGES3L, PTGR1, PTGS2, PTMA, PTMS, PTN, PTP4A3, PTPRD, PTTG1, PXDN, PXN, PYCARD, QKI, R3HDM2, RAB11FIP1, RAB18, RAB1A, RAB31, RAB34, RABAC1, RABGAP1L, RAD21, RAD23B, RAI14, RALA, RAMP2, RANBP1, RARRES2, RASD1, RASL11B, RASSF4, RASSF8, RBFOX2, RBM24, RBM38, RBMS1, RBP1, RBP7, RBPJ, RBPMS, RCAN1, RCN1, RDH11, RDX, REEP3, REV3L, REXO2, RGCC, RGS1, RGS2, RGS3, RGS5, RHOB, RHOBTB3, RHOC, RHOG, RHOQ, RIOK3, RMND5A, RNASE1, RNASET2, RNF115, RNF8, RNH1, RNMT, ROGDI, RORA, RP9, RPL10, RPL10A, RPL11, RPL12, RPL13, RPL13A, RPL18, RPL18A, RPL19, RPL22, RPL22L1, RPL23, RPL23A, RPL26, RPL27, RPL27A, RPL28, RPL29, RPL3, RPL30, RPL31, RPL32, RPL34, RPL35, RPL36, RPL37, RPL37A, RPL38, RPL39, RPL39L, RPL4, RPL5, RPL6, RPL7, RPL7A, RPL8, RPL9, RPLP0, RPLP1, RPLP2, RPS11, RPS12, RPS13, RPS14, RPS15A, RPS16, RPS18, RPS19, RPS2, RPS20, RPS21, RPS23, RPS24, RPS25, RPS27, RPS27L, RPS28, RPS29, RPS3, RPS3A, RPS4X, RPS4Y1, RPS5, RPS6, RPS6KB2, RPS7, RPS8, RPSA, RRAD, RRBP1, RSRP1, RUVBL1, RUVBL2, S100A10, S100A11, S100A13, S100A16, S100A4, S100A6, S100A9, S1PR1, SAP18, SARAF, SAT1, SBNO1, SBSPON, SCD, SCN7A, SCP2, SCRG1, SDCBP, SDF2L1, SDHA, SDHD, SEC14L1, SEC61G, SEC62, SELENOM, SELENOS, SELENOW, SEMA5A, SEMA6A, SEPTIN11, SERF2, SERP1, SERPINB6, SERPINE2, SERPINF1, SERPING1, SERPINH1, SERTAD1, SESN3, SF3B6, SFPQ, SFRP1, SFRP4, SGK1, SH3BGR, SH3BGRL3, SH3GLB1, SH3KBP1, SIPA1L2, SIRPA, SIRT2, SKA2, SKP1, SLC16A1, SLC25A3, SLC25A4, SLC25A5, SLC2A1, SLC2A3, SLC38A1, SLC38A2, SLC3A2, SLC8A1, SLIT2, SLIT3, SMAD2, SMAD7, SMC4, SMCO4, SMOC2, SMPX, SMS, SMYD1, SMYD2, SNCA, SNRPB, SNRPD1, SNRPD2, SNRPE, SNRPF, SNTA1, SOCS3, SOD2, SON, SORBS2, SORD, SOX4, SPAG16, SPAG7, SPAG9, SPARC, SPARCL1, SPATS2L, SPINT2, SPON2, SPRY1, SPTAN1, SPTBN1, SQLE, SQSTM1, SRGN, SRI, SRP14, SRP9, SRPX, SRSF10, SRSF2, SRSF3, SRSF7, SS18L2, SSB, SSR2, SSR3, SSRP1, ST13, STK17B, STK39, STMN1, STOM, SUCLA2, SUCLG1, SULF1, SULF2, SUMO2, SUN1, SVIL, SVIP, SYNE1, SYNE2, SYNGR1, SYNGR2, SYNPO2, SYNPO2L, TAGLN, TAGLN2, TAPBP, TBC1D7, TBX5, TCAF1, TCEAL9, TCF21, TCF25, TCF4, TCIM, TECRL, TEK, TENT5A, TERF2IP, TET1, TFDP2, TFPI, TFRC, TGFB1I1, TGFBI, TGM2, THY1, TIE1, TIMM17A, TIMM17B, TIMP1, TIMP2, TIMP3, TIPARP, TKT, TLE4, TLE5, TLN1, TM4SF1, TMA7, TMBIM4, TMBIM6, TMEM106C, TMEM134, TMEM141, TMEM14B, TMEM160, TMEM230, TMEM245, TMEM263, TMEM65, TMEM88, TMEM98, TMOD3, TMPO, TMSB10, TMSB15A, TMSB4X, TMX4, TNFAIP3, TNFAIP8, TNFRSF12A, TNFRSF1B, TNNC1, TNNI1, TNNI3, TNNT2, TNS1, TOB1, TOP2A, TP53BP1, TPI1, TPM1, TPM2, TPM3, TPM4, TPT1, TRDN, TRIM55, TRIM63, TSC22D1, TSC22D3, TSPAN13, TSPAN3, TSPAN6, TSPAN7, TSPO, TSTD1, TTN, TUBA1A, TUBA1B, TUBA1C, TUBB, TUBB2A, TUBB2B, TUBB4B, TUBB6, TXN, TXNDC17, TXNIP, TYK2, TYROBP, UACA, UBAC1, UBB, UBC, UBE2C, UBE2D3, UBE2H, UBE2L6, UBE2N, UBE2S, UBE2T, UBL3, UBL5, UCHL1, UCHL3, UCP2, UFC1, UFM1, UGP2, ULK4, UNC45B, UNC5B, UQCR10, UQCR11, UQCRB, UQCRC1, UQCRFS1, UQCRH, UQCRQ, USP47, UTRN, UXT, VAMP5, VAMP8, VAT1, VCAN, VCL, VEGFA, VEGFB, VIM, VSNL1, VSTM2L, WDR18, WDR54, WEE1, WNK1, WSB1, WWTR1, XIRP1, XPR1, YAP1, YBX1, YBX3, YIF1A, YME1L1, YPEL3, YPEL5, YWHAH, YWHAQ, ZBED11, ZBTB20, ZC2HC1A, ZEB1, ZEB2, ZFAND2A, ZFHX3, ZFP36, ZFP36L1, ZFP36L2, ZMAT3, ZMIZ1, ZNF24, ZNF326, ZNF593, ZNF770, ZNF91

Column: 42003_2022_3346_MOESM4_ESM.txt--genes
Caption: were analyzed as described above. We recovered 3551 cells for the WTC cell line (**2**)  supplementary data2
Genes (176): ACTC1, AFP, AGT, AHSG, AKAP12, AMBP, ANXA4, AP1S2, APCDD1, APOA1, APOA2, APOB, APOC1, APOC3, APOE, ASGR1, ATP1B3, BST2, BTG3, CA2, CBY1, CCL2, CCNO, CD9, CDH5, CDH6, CDK1, CDK2AP2, CENPV, CLDN4, CNTNAP2, COL1A1, COL2A1, COL3A1, COL4A2, COL6A1, COL6A2, COL9A2, CRABP1, CRABP2, CRMP1, CSRP3, DAB2, DBI, DCT, DCX, DLL3, DNAJA1, DUSP9, DYNLL1, ECSCR, EFNA5, EGFL7, ELAVL3, ELAVL4, EMCN, ENO3, ENPP2, EPCAM, ESAM, FGFBP3, FGG, FLT1, FOLR1, GNG11, GPC3, H1-10, H3-3B, HAND2, HES4, HES5, HMGA1, HMGB1, HMGB2, HMGN2, HNRNPD, HOXB2, HSP90AA1, HSPB7, HTR2C, HTRA1, IFT22, IFT57, IGDCC3, IGFBP4, IGFBP7, INA, ITIH2, JPT1, KDR, KIF5C, KRT18, LAMP5, LDB2, LDB3, LY6E, LY6H, MAFB, MDK, MLLT11, MMRN2, MRPS6, MUC12, MYBPC3, MYH6, MYL7, MYOM1, NKAIN4, NKX2-5, NLRP1, NNAT, NR2F1, NUDC, PAX6, PCBP4, PECAM1, PKM, PLG, PLN, PLVAP, PLXND1, PMEL, PRKDC, PRNP, PRSS35, PSAT1, PSENEN, PSMC3, PTGES3, RAMP2, RAN, RBP4, RPLP1, RPS15, RSPO3, RUVBL2, S100A11, SELENOM, SERPINA1, SFRP2, SFRP5, SIX3, SLC13A4, SLC5A3, SNCA, SNCG, SNRPG, SOD3, SOX2, SPA17, STAT1, STMN2, SULF1, TAGLN3, TCF4, TECRL, TF, TIE1, TKT, TMEM14C, TMEM160, TMSB10, TMSB15A, TNNT2, TPGS2, TRDN, TRPM3, TTN, TTR, TUBA1C, TUBB2B, TYMS, USP13, VCAN, WWTR1, YBX1

Column: 42003_2022_3346_MOESM5_ESM.txt--genes
Caption: also profiled cells from RA+ organoid and monolayer differentiations. Differentiated cells at D15 and D**3**  supplementary data3
Genes (141): A1CF, ADAMTSL2, AFP, ALDH1A1, AMBP, ANAPC11, ANGPT1, ANLN, APOA1, ARG2, ARL4C, ASPM, ATP5MC3, ATP5MF, ATP5MJ, ATP5MK, BGN, BIRC5, BUB1, C1QTNF4, C7, CALM1, CAMTA1, CD24, CDH5, CDIN1, CENPE, CENPF, CLU, COL1A1, COL1A2, COL3A1, COL6A3, COLEC11, COX6B1, CRABP1, DCDC2, DCN, DEPDC1, DLGAP5, DUSP9, DYNLT1, ECSCR, ECT2, EGFL7, EMCN, EMILIN1, EPCAM, ESAM, FBN1, FGB, FGF18, FGFBP3, FGFR4, FHL2, FLT1, FZD1, FZD2, GAPDH, GBE1, GNG11, GNG5, GTSE1, HABP2, HINT1, HLA-E, HMGA1, HMGB2, HMMR, HNF1B, HSPB3, IGFBP4, KIF14, KIF20A, KIF4A, KNL1, LEFTY2, LOX, LRRC17, MAP2, MASP1, MFAP4, MGLL, MGP, MMRN2, MT-CO2, MYH7, MYL7, NDUFA2, NDUFA6, NELL2, NKAIN4, NR2F2, NUPR1, NUSAP1, PAM, PAX6, PBK, PCOLCE, PDGFRB, PLCH1, PLVAP, POU3F2, PRCP, PTPRZ1, PTTG1, RALA, RAMP1, RASIP1, RPLP1, SERPINA1, SERPINA5, SFRP1, SIX3, SMPX, SOX18, SOX2, SOX21, SOX3, SOX7, SRGAP3, TAC1, TAFA4, TCAP, TFPI, TGFBR2, TIE1, TM4SF4, TRH, TTN, TTR, TUBA1B, TUBB2B, UQCR10, UQCRH, UQCRQ, VCAN, VIL1, VTN, YBX1, ZIC2
